Gene lists read by software from the paper's tables and supplementary files (Rummagene). Names were converted to human gene symbols, whatever the organism studied; row order is not kept.

Genes (11): ATP5PF, F10, F11, F12, F2, F3, F5, F7, F8, F9, MAMLD1
Column: 41598_2022_Article_16322.nxml--Isolates
Caption: The cell surface hydrophobicity percentages of the isolates ranged from **3**  Hydrophobicity, adhesion ability and cholesterol assimilation capacity of selected strainsTolueneF1F2F3F4F5F6F7F8F9F10F11F12F13F14F15F16F17F18F19

Paper: PMC9279464
